Paper: PMC7382048
Gene lists read by software from the paper's tables and supplementary files (Rummagene). Names were converted to human gene symbols, whatever the organism studied; row order is not kept.

Column: 12881_2020_1086_MOESM1_ESM.docx-0-Gene
Caption: and next-generation sequencing were performed in the probands to screen 127 genes [18] (Table **S1**)  Additional file 1: Table 1. Summary of the 127 targeted deafness genes
Genes (29): DIAPH1, CACNA1D, ACTG1, CRYM, COL4A4, ATP2B2, COL2A1, GSDME, ALMS1, CLRN1, CLDN14, CDH23, WHRN, DIABLO, DSPP, CHD7, CCDC50, DLX5, EDN3, EDNRB, BSND, COL11A1, CEACAM16, DIAPH3, COL4A5, COL9A2, COL9A1, COCH, COL4A3

Column: 12881_2020_1086_MOESM1_ESM.docx-1-ESPN
Caption: and next-generation sequencing were performed in the probands to screen 127 genes [18] (Table **S1**)  Additional file 1: Table 1. Summary of the 127 targeted deafness genes
Genes (32): LRTOMT, GPSM2, ILDR1, FOXI1, LHFPL5, GJB6, GJB3, ADGRV1, KCNQ1, LRP2, GRXCR1, KCNJ10, GRHL2, FGFR2, HGF, GJA1, FGFR3, HOXA1, FGF3, GIPC3, KCNE1, IGF1, GLI3, LOXHD1, HOXA2, GJB2, KCNQ4, FGFR1, ESRRB, GATA3, EYA4, EYA1

Column: 12881_2020_1086_MOESM1_ESM.docx-2-MARVELD2
Caption: and next-generation sequencing were performed in the probands to screen 127 genes [18] (Table **S1**)  Additional file 1: Table 1. Summary of the 127 targeted deafness genes
Genes (26): MITF, NDP, MYO7A, OTOG, POU3F4, POU4F3, MYH9, PDSS1, PTPRQ, MYO1A, PDZD7, OTOA, OTOF, PAX3, OPA1, PAX2, PCDH15, RDX, PHEX, MYO15A, MYH14, PRPS1, MSRB3, MYO3A, PRRX1, MYO6

Column: 12881_2020_1086_MOESM1_ESM.docx-3-SEMA3E
Caption: and next-generation sequencing were performed in the probands to screen 127 genes [18] (Table **S1**)  Additional file 1: Table 1. Summary of the 127 targeted deafness genes
Genes (30): STRC, SNAI2, TPRN, SLC17A8, SLC4A11, TNFRSF11B, SOX10, USH1C, WFS1, SERPINB6, USH2A, SLC26A5, TCOF1, TRIOBP, SLC19A2, TMC1, SMPX, TIMM8A, SLC26A4, SIX1, USH1G, TJP2, SOX9, SMAD4, TMPRSS3, SERAC1, SOBP, SIX5, TECTA, TMIE
